Paper: PMC9895796
Source: Rummagene, which extracts columns of genes from supplementary tables. Genes are given as human symbols even where the study used another organism, and not in the table's order.

Column: Table_2.xlsx-Table_S2-Table_S2_The_NKCP_gene_expression_matrix_of_colon_normal_group_and_cancer_group; Table_3.xlsx-Table_S3-Table_S3_Differential_expression_analysis_of_NKCP-related_genes_between_control_and_cancer_groups
Caption: 464 colon cancer samples and 41 control samples were obtained from TCGA database ( **Supplementary Table 2**)  Click here for additional data file
Genes (124): PRKCG, VAV2, PTK2B, FCGR3B, ICAM2, TNFRSF10A, KIR2DL3, CSF2, KIR2DL1, CD48, FASLG, VAV1, IFNA5, KLRC4-KLRK1, RAET1G, PRF1, BRAF, SH3BP2, CD247, RAC3, GRB2, IFNA16, PRKCA, MAP2K1, KLRD1, VAV3, NFATC2, IFNA4, NCR1, KIR3DL1, ULBP2, KIR3DL3, MICB, ULBP1, IFNB1, HLA-E, ITGAL, LCK, KIR2DS4, SHC4, LAT, MAPK3, PPP3CA, FCGR3A, PPP3CB, LCP2, KLRC2, TNF, PPP3CC, TNFRSF10B, PLCG2, PTPN11, ITGB2, SH2D1A, PRKCB, PIK3R3, KIR3DL2, PPP3R1, IFNA8, CASP3, RAC1, KLRC3, SOS2, RAF1, IFNAR2, IFNA10, NCR2, PIK3R2, HCST, GZMB, RAET1L, HRAS, IFNAR1, HLA-A, SHC1, MAPK1, TNFSF10, PTPN6, IFNGR1, ZAP70, PIK3CB, IFNA1, TYROBP, RAC2, IFNA6, KLRK1, CD244, PLCG1, ICAM1, NRAS, ARAF, SHC3, FYN, IFNA7, IFNA13, NCR3, SHC2, BID, SH2D1B, HLA-G, IFNG, PAK1, ULBP3, IFNGR2, PIK3CD, MAP2K2, KLRC1, IFNA21, NFATC1, IFNA14, SOS1, SYK, FCER1G, KRAS, HLA-C, PPP3R2, RAET1E, IFNA17, PIK3R1, MICA, FAS, HLA-B, IFNA2, PIK3CA
